Paper: PMC5843398
Gene lists read by software from the paper's tables and supplementary files (Rummagene). Names were converted to human gene symbols, whatever the organism studied; row order is not kept.

Column: ijo-52-04-1105.nxml--Probe_Set_ID
Caption: 17 genes were differentially expressed with at least a 2-fold change in expression (P<0.05) (**Table II**)  Differentially expressed genes in human pancreatic cancer samples (CEA+/CA125+/CA19-9 ≥1,000 U/ml, DFS of ≤6 months vs. CEA−/CA125−/CA19-9 ≤37 U/ml, DFS of ≥24 months)205922_atCXCL6HOXA10FCGR3A/FCGR3B–DMKNRIPK4ROCK2GRHL1213268_atPTNPLCB4ESCO1SEC61BZNF585A
Genes (11): CXCL6 DMKN ESCO1 GRHL1 HOXA10 PLCB4 PTN RIPK4 ROCK2 SEC61B ZNF585A
